Paper: PMC9161839
Source: Rummagene, which extracts columns of genes from supplementary tables. Genes are given as human symbols even where the study used another organism, and not in the table's order.

Column: KBIE_13_2062104.nxml--name
Caption: core targets into the String database to obtain the core PPI network information (see **Table 2**)  Core targetsMMP9IL1BPPARGMMP2NOS3IL10CXCL8ARFOXO1IGF1R
Genes (11): CTNNB1, IL6, ESR1, TP53, TNF, PTGS2, CASP3, AKT1, PTEN, SIRT1, MYC

Column: KBIE_13_2062104.nxml--name_1
Caption: core targets into the String database to obtain the core PPI network information (see **Table 2**)  Core targetsMMP9IL1BPPARGMMP2NOS3IL10CXCL8ARFOXO1IGF1R
Genes (10): FOXO1, IL1B, IL10, AR, MMP9, CXCL8, MMP2, IGF1R, NOS3, PPARG
